Paper: PMC9930292
Gene lists read by software from the paper's tables and supplementary files (Rummagene). Names were converted to human gene symbols, whatever the organism studied; row order is not kept.

Column: 13048_2023_Article_1104.nxml--Phenotypea
Caption: Based on the mutation frequencies identified previously [**3**]  The list of POI genes included in the panelLigands and receptors associated genesAMHR2BMP15BMPR2FSHRGDF9PGRMC1KHDRBS1Meiosis genesHFM1MSH4MSH5SPIDRSMC1BSYCE1STAG3MCM8MCM9NUP107Transcription factorsFOXL2NOBOXNR5A1POLR2CSOHLH1WT1NANOS3LHX8
Genes (6): FOXL2, MSH4, GDF9, BMPR2, SPIDR, FSHR

Column: 13048_2023_Article_1104.nxml--Mutation
Genes (18): BMPR2, PGRMC1, NR5A1, MSH5, FOXL2, AMHR2, NOBOX, SOHLH1, FIGLA, GDF9, MSH4, SMC1B, FSHR, AMH, POLR2C, HFM1, BMP15, SPIDR

Column: 13048_2023_Article_1104.nxml--Classification
Genes (25): GDF9, NR5A1, BMP15, SMC1B, WT1, STAG3, FSHR, AMHR2, POLR2C, SYCE1, LHX8, MCM9, MSH5, KHDRBS1, NUP107, NANOS3, BMPR2, HFM1, FOXL2, PGRMC1, MCM8, NOBOX, MSH4, SPIDR, SOHLH1
